Source: Rummagene, which extracts columns of genes from supplementary tables. Genes are given as human symbols even where the study used another organism, and not in the table's order.

Genes (276): IRAK1, IKBKB, ATG5, PTCH1, BAMBI, IL2RA, ARID1A, AKT1, ALB, EGR1, CTBP1, BAG4, LTA, MTA1, AASS, CHD4, ADORA2B, ATG10, CASP2, ASH1L, CCL1, ANPEP, CD4, CNPY3, JUN, BCL2L1, CDK6, KLF4, CDH3, CD40LG, CD80, CAPN1, CD160, HSPA14, C5AR1, AXL, AIFM1, TNFSF10, NFKB1, TNFSF15, KISS1R, IKBKG, AR, NOX1, CRYAA, BAZ1A, ALS2, CMA1, GLI2, ANKRD37, CCL5, COL4A2, GPX1, CXCR4, DNAJC21, IL18, MAP3K7, CD2, AMHR2, PIK3R2, ABCG2, MBD1, CBX1, CIITA, HDAC1, EIF2AK3, ATF1, COL1A1, CDK2, PRDX1, CTNNB1, TNF, ADA, ABL1, MUC13, MYH10, CRLF2, BIRC3, ACTA2, CEBPB, NSD1, CD28, PRKCD, EGF, DLX2, NODAL, PPP1R3C, CYP11A1, CARD10, ATF2, ASXL1, ALDH1A3, ADAMTS18, CCN2, IL10RA, ADORA1, BTLA, ATG4A, PIAS1, C3, TGFB1, CCR5, CTCF, BRMS1, CDH1, ARHGDIB, CHUK, ACADSB, LATS1, JAK1, AGT, CDC6, ACVR1B, JAK2, FOS, AIFM3, CCR2, CDKN2A, BMP7, HSP90AA1, FASLG, DCN, TGFBR1, SLC2A1, IL11, AIM2, COL4A3, BCL6, CRK, ATP6V1G2, CBLB, HES1, HSPD1, IRF8, DLL1, CD19, AURKA, CAV1, NOS1, IL15, CDKN1A, CTNNA1, SOD1, CSF2, EHD2, MDM2, CLEC4E, CD48, ATR, CARM1, CD8A, HSPB1, DKK1, IRF3, BAG1, CRP, IFNA4, GLB1, CASP1, BRD2, CCS, CDH5, AMBRA1, BMP4, ATG3, ACVRL1, ENG, CCL4, APEX1, IRF1, IFNG, CYBA, ARNT, CXCL9, IGF1, BIRC2, CD69, CREBBP, CCL3, BIRC5, CASP3, CD44, CSF1, PRDX2, FOXP1, DDAH1, CCL2, TIMP2, BCL2, ADAMTS1, CCR4, CD83, BCL3, CAPNS1, BAX, ABCB5, DPP4, CCR1, ATM, CCL11, ALCAM, GLUD1, ING1, CCL19, CACNA1F, FCGR1A, CTSD, IL3, PTX3, HMOX1, STAT1, CALM1, ALDOA, IL10, VCAN, MMP10, ELK1, AIMP1, ADAR, TNFRSF11B, CD40, AATF, ATF6, FADD, BCL10, CYLD, BTK, RETN, ERCC2, BAG3, SH2B2, KDM1A, ALDH1A1, DUSP1, AKAP12, IFNAR2, EGFR, BID, AMH, ADM, CCND1, TNFRSF10B, EGR2, CCL7, FTH1, CCR6, CDYL, CLCF1, CXCL10, ATF4, CXCL12, APCS, GDF15, INHA, IL1B, CES1, APC, APAF1, TBX2, A2M, DNMT1, TRAF2, COL4A1, ANG, ISG15, FUS, RIGI, EIF2AK2, CALR, FAS, IFNA2, CD200R1, AOX1, CASP8, CD27, ACVR1
Column: jci-132-159283-s101.csv--Unnamed_2
Caption: Supplemental table 1

Genes (297): BABAM2, EPCAM, CHEK1, CD28, MYSM1, CD40, CD74, CRYAB, CALR, NLRP3, CD70, BAZ1B, CHUK, TKFC, APOE, MERTK, CTNNA2, CARD11, ING2, ATR, ATF3, CSF1R, CD4, MYC, RAD21, AGGF1, BAD, KMT2E, CD27, IL13, EIF2AK2, DDIT4, C4A, BMPR1A, TLR4, CBX2, AQP1, ALDH3A2, DYNLL1, BRMS1, ATG12, CD244, CDH1, MBD3, CXCR3, CDYL, COL2A1, RASEF, BMPER, CBLB, LIN28A, CDYL2, INHBA, BRCA1, FOSL1, E2F1, AKT1, BCL2, FOS, PRDX2, IGF1R, C3, MTA2, CD247, IKBKB, CD80, CEBPA, IFNA2, CCL3, HDAC2, IRGM, BMI1, GSK3B, FADD, JAK2, TLR1, CCND1, ATG7, ACVR1, BRCA2, HSPA8, TP53, GBP1, FMO2, BAX, BIRC3, NOX4, CARD9, HSPB2, TNFRSF1A, ARNT, IFNA4, F2, BTG1, CXCL12, IL17A, APC, ATP6V1G2, TNFSF15, DNAJA1, HDAC1, RB1, ENG, BMP2, ICAM2, EWSR1, CXCL9, BAG3, PGLYRP1, HEY1, SOD3, STAT2, ANGPT1, IRF1, NFKB1, MED4, CD22, DOT1L, CDC7, DLL4, GPX2, PRODH, CYP11B2, ATM, CCL22, CTSK, PIAS2, CYLD, E2F4, CCL2, CCR10, CCR2, MAP3K7, BNIP3, CHST10, CDKN1A, CYGB, CDKN1B, PTEN, CAV1, CASP2, GABARAP, TGFB2, BAG1, BNIP3L, ERBB2, NFKB2, TIMP3, CD86, TNFRSF1B, IFNG, APAF1, CXCR5, MAP3K14, HGF, CD38, INHA, MYH9, COL4A2, MAPK8, AMOT, ALCAM, MAP2K1, CD2, AIFM2, CSF2, CDC42, ATG4B, ITGA2, ATG16L1, BDNF, ACVRL1, ID1, NOS2, IL12A, GCLC, CTSB, ITGA7, ETV4, DPP4, SOCS2, SFTPD, CD40LG, IFNAR1, AIFM1, FAS, GSR, NOS1, EPHX2, TIMP1, TBX3, RBPJ, CRP, CDH3, RTN4, CXCL2, GLUL, CASP1, CUL1, SLC2A3, CCR8, MMP11, TNF, ISG15, IL1B, XIAP, CCL11, EDA2R, CAT, CSF1, CEBPB, CSF3, PHF1, SOD2, CTLA4, DLX2, BCL2L1, API5, CD151, DENR, TPM1, LTA, BTK, DNMT1, COPS5, EPHB2, LTBR, IRF2, CHRD, DDAH2, ADAMTS2, FN1, CAPN2, DLG4, KDM5B, ANXA2, PRDX1, IL10RB, C5AR1, CASP12, ATF6, CCL5, IGF1, CCR4, CSF3R, NGFR, DNMT3A, CDK4, CASP8, CHD7, CASP3, BMP1, NCF2, GATA3, EGFR, IRAK2, CCNG1, CD14, BST2, HSP90AB1, MYD88, CCN2, AGT, DNAJC15, IL18, CCND3, CD33, CD34, HSPA1A, IFNB1, GADD45A, COL1A1, ANGPTL4, MAP3K1, CYBA, CRADD, TGFBR2, SH2B1, SHH, ARID2, SMO, ACVR2A, BIRC2, GRB2, ATF2, EGLN1, CCL4, CD8B, IRF8, MIF, CAD, AMHR2, IL10, ICAM1, FASLG, CTSS, IL4
Column: jci-132-159283-s101.csv--Unnamed_3
Caption: Supplemental table 1

Genes (286): RNF2, ATG4C, CHEK2, IL4, MCM2, SAV1, BNIP3L, TNFRSF11A, DNMT3B, GPX1, HSPB3, JUN, CR2, PHF2, CASP8AP2, TNFRSF10B, MAP3K7, MYOCD, ATG16L2, CREB1, CD40, PYCARD, CAPN3, CSF1, PRDX2, AIFM3, RIPK2, CD28, OGA, IL6, CXCL9, ANGPTL3, INO80, JAG1, NFKB1, IFNG, STAT3, MAP2K3, ICAM1, DFFA, PF4, MAPK14, REL, EHMT1, SLC16A3, CCR6, CDKN2A, TNFSF10, GPX3, TGFB3, CHUK, FOS, RAF1, MDM2, CTNNB1, CASP8, BAD, NOTCH1, CD27, NCF1, DCN, CCL4, KDM5C, CIITA, COL4A3, CREBBP, LRP2, FADD, HDAC3, CUL2, NSD1, IL15, LAMP1, IL12B, FASLG, IFNA14, CD79A, SAG, ALOX12, CSF3, DACH1, SOD1, BMP2, GPNMB, IKBKB, GRIN1, SPP1, CD74, TGFBR3, CCNA1, KLF17, MX1, IL13, IGFBP3, MYD88, PTEN, FST, GATA3, TNFAIP8, IRAK1, CDH2, JAK3, CTBP1, BCL10, ADAMTS8, AZI2, ACVRL1, BID, SOCS3, IGF1, COL3A1, PRDX6, AURKC, CDKN2B, GADD45B, AR, CBX3, CD70, IL1B, HMGB1, HSP90B1, PARP1, CCR1, CDC25A, CTLA4, HDAC6, CD247, CD276, JUNB, RIGI, ATG16L1, CCL17, INHBA, CCR3, MCL1, SRC, CLEC7A, NOS2, GPR132, TNF, RORC, CTSL, DNM2, FOXP3, CXCL10, USF2, DDB2, ALDH1A3, RB1, CD40LG, CCL5, CANX, IKBKG, MYCN, SOD3, FMO1, CASP3, ITGB3, SMAD3, APP, CYBB, RIPK1, CD2, CTSB, PYGL, IL19, MITF, AXL, CSF2, ATF4, TNFRSF11B, NOX1, DPP4, IL10, ATM, HIF1A, GCLM, EGR2, AQP2, BMF, DNAJA2, NDRG1, ITGA3, CD34, CD24, LYN, CAT, EP300, DNAJA1, KISS1, EFNB2, CD83, F3, IRF2BP1, MYCL, LMNA, TLR2, AURKA, CHEK1, ECM1, BAZ2A, ATF6B, NFKBIA, NBN, CXCR3, CD86, EPCAM, BLM, AIPL1, GSC, CD36, CD69, FGFR2, CASP1, HPN, ENO1, EPX, PRL, MYC, TIMP2, ANXA2, CDH11, CXCL1, ATF5, DRAM2, PRLR, CHD1, EGLN2, ING3, CCR2, BAG2, IL18, CEBPB, ATG12, IFNB1, BMPR1B, KRAS, CCL7, MMP13, ID1, IFNAR1, NAB2, ALDH1A1, CCND1, SPATA2, C5AR1, FGFR4, FZD7, VCAM1, GAB1, TIMP4, IL4R, NOD1, CCL20, EBI3, ANGPT2, DGKA, HSPA1A, IRF1, CDKN1B, CCL2, BCL2L1, FAS, CYP17A1, CTSA, CARD6, NR2C2, ANXA5, CASP14, BAX, DAXX, HSPD1, HSPA1B, F10, CD80, TGFB1I1, CDKN1A, NOS3, TNFRSF1B, IL1R1, CRP, ATF3, LTB, IFI27, COL1A2, MBD4
Column: jci-132-159283-s101.csv--Unnamed_4
Caption: Supplemental table 1

Genes (287): SOCS3, HIF1AN, NFKBIA, CCL2, IL23A, F3, GPX4, NF2, ERC1, IL4R, CCR10, IL2RB, IGFBP5, TLR2, SMURF1, CDH6, HSP90AA1, ATG12, ID1, STAM, MAP2K1, BMPR2, FMO4, BIRC3, CYLD, RPSA, RB1, STAT1, ICAM2, IFNAR2, CDKN1B, IL20, PECAM1, CD7, TLR8, CTBP2, TGFBI, BMP3, MMP10, CCR2, FOXA2, ICOSLG, TRAF2, MCM3, EIF4G1, IL10, CDC25C, IL1B, IFNA2, TANK, CEBPB, OSM, TNFRSF1A, FAS, IRF3, RIPK3, TFRC, RUVBL2, EGFR, FLT3, FOS, CD38, NFKB1, NANOG, CCN2, ITGB1, DUOX2, NOX4, DNAAF19, IL2RA, ERO1A, GPX2, NLRC4, IL1A, NOG, CD3D, SOD1, NEK6, IKZF2, EPHB2, TYK2, CCL5, ITGA4, MECP2, COL4A1, IRAK1, BAZ2B, CUL3, CXCL1, ANGPTL1, CDH3, CCNA2, RELA, DNAJA1, CD28, NEDD1, RIPK1, GLUD1, TNFRSF10B, GADD45A, CCT2, CXCL5, ATXN1, LMNB1, CSF2RB, PTPA, CD4, RELB, CHD2, EGR1, CDKN2A, JUN, HSPA1L, NOD2, PEA15, LIN28B, RNF20, IFNE, IL11, IL7, DEDD2, THBD, CDKN1A, DNAJA2, IL22, BIRC2, CASP2, DHX58, PCNA, IRF1, BCL2, MAP2K6, AQP4, BCL2L10, IL12A, PRDX3, CNTN1, PHF3, GSR, IL1R2, CD40LG, CD80, ENG, CTSS, CCL22, IL25, SYCP2, ATG3, IFI30, CASP8, SLC25A4, BAD, FST, PVR, TNF, CCR3, CFLAR, NT5E, IL6, PIK3CA, KRT18, BCL2L1, IL6ST, CD8A, MMP14, FLT4, BHLHE40, MMP2, BMF, TNFRSF13B, MYC, SOD3, DHCR24, CHRD, EHMT2, CCNG2, BAG3, CCNE1, PPM1D, ENC1, FASLG, JUNB, HSPB6, FANCC, CD86, HDAC4, TAP1, CCL19, ENTPD1, IFI44, ID2, MTSS1, TNFRSF4, FOXP3, NOS1, NPC1, KDM4A, MAML1, EMP1, BBC3, CCR5, E2F4, CD70, IFNG, TLR3, IRAK2, ATG4A, CEBPD, DGKZ, BACH1, CD37, CSF3R, BECN1, CDKN2B, TNFAIP3, STAT4, SMAD2, NCF2, CSF2, TIMP3, GATA3, CRP, BAG1, CXCL10, ATG4D, CRYAB, DNAJA3, CFB, IL15, DNAJC5, PTGS2, TGFB1, CD79A, BNIP3L, FADD, WNT1, SPEN, TNFSF12, CASP1, EPOR, CHEK1, IL1R1, PLAT, IL16, CBX4, ING4, ELANE, CD3E, IL12B, CD27, TBK1, PTPN1, EGR3, ANXA1, KRAS, CCNB1, CCR6, SMARCA2, IL18, IKBKE, LTBP1, IGFBP3, CCL17, CAPN5, PTPRC, NUDT15, RAG1, EPX, BID, BCL3, STAT3, INHA, CYP1A1, SETD1A, DDIT3, MTA1, CD40, GATA4, TNFSF11, GPX1, TNFRSF12A, EMILIN1, MYD88, CTSB, BTG1, SIRT1, CSF1
Column: jci-132-159283-s101.csv--Unnamed_5
Caption: Supplemental table 1

Genes (268): SRXN1, DNAJA4, BAG4, BAK1, PTEN, MYCL, CSF3, IFNA2, UBE2A, IL10, IFT172, HINFP, NF2, DDR1, RIPK3, HGF, NOS2, PSMG2, IFNB1, IFNG, IL12RB1, LMNB2, MMP2, CD79A, AGFG1, EGR2, RECQL4, COL1A1, MYC, SETD1B, NR2C2, CCL19, CFLAR, ANGPTL4, FCER1A, EMP1, FOXP1, RIPK1, ITGB4, TNFRSF1B, FADD, PAK1, PRDX4, CAPN6, KMT2C, MCM4, CD4, IGFBP7, MEFV, ATG4B, MAP2K3, BAG3, EDA2R, STAT5A, BIRC3, GABARAP, CDK2, STUB1, CUL4A, CTLA4, CD40LG, EIF4EBP1, TNFSF10, CTSB, ELK1, ATG5, PPP3CA, TLR3, ULK1, JUN, BLM, SMAD2, EGF, MAPK14, CXCL9, IL15, EDN1, DDIT4, CITED1, LAMTOR5, IRAK2, GPX2, NR3C1, MME, GADD45A, IL2RG, CHUK, F3, VDAC1, SOD1, TNFRSF1A, HOPX, CD81, CASP3, CALR, FN1, TNFRSF13C, HIF3A, LIF, ERBB2, CDKN2B, CASP1, PPP1R15B, LEFTY1, CSF1, IL1A, ING5, CDH8, IFI35, FASLG, GSTP1, IKBKG, DNAJA3, CYP1A2, NOTCH1, IL6, IL12B, PLAU, APOE, EGR1, BMP4, PRDX2, CD3D, CD80, LTBP2, LTA, HSPB7, CEBPD, CD40, CRIPTO, ITGA5, RHOB, HDAC5, MAPK1, TNF, IL4, CD86, CD74, IRF1, EED, FOXP3, CDKN1A, HUS1, HSPA1A, PLAUR, CD96, CRADD, POU5F1, HSP90AA1, CCR5, STAT4, NR4A2, HES1, BPTF, PRKCD, CCR4, CCT3, BDNF, ENG, NOXA1, PTPRC, CEBPB, KISS1R, HMOX1, SMARCA4, EPOR, SELP, P4HA1, IL18, MMP11, CDH4, CCL2, IRF3, INHBA, IL18BP, IRF7, CD3G, IL2RA, CDC20, GPX5, ZAP70, JUNB, IFIH1, EIF2AK2, CYCS, PDGFRA, CR2, WWC1, RRAS, CD8A, TBK1, PECAM1, TERF2, ANXA4, FMO5, TLR1, EPX, TP53, IL17A, CREB1, ID2, KRT5, CCR3, STAT1, RRP1, KDM4C, BRCA2, IRF4, CSF2, ESCO1, CBX5, IL23A, GPX1, PHF5A, COL5A1, COMMD4, CXCL10, CCR9, WNT1, IL9, CCL5, ESR1, FXYD5, CCNB1, NFKB1, CHD3, RELB, NOX1, IL12RB2, GZMB, CXCR4, GADD45G, CCND1, FAS, EOMES, RAC1, MYD88, GATA3, IL1B, EPO, GBE1, CFTR, TBX21, BCL2L10, TNFRSF10B, RHOA, CYBA, VEGFA, BRCA1, CD38, CRP, TIRAP, FBLN1, MMP3, BNIP3L, MYB, PYCARD, HSPA2, COL4A2, BMI1, CCL7, ATG4A, IFNK, IL2, TNFSF13, TGFB1I1, TLR4, CD14
Column: jci-132-159283-s101.csv--Unnamed_6
Caption: Supplemental table 1

Genes (246): LAMA1, MAP3K1, ADGRB1, IFNA2, TERT, CD3G, MAPK14, PRMT1, TLR2, SERPINE1, PARP1, CSF1R, SOD1, HDAC6, ENG, BRD1, HSPA4, CYBB, SOX2, CTNNB1, EGFR, SETD2, CDC25A, CD40, HSPB8, CSF3, LPO, CDKN2A, NGF, IRF1, IL6, IL17B, CD5, ITGAE, IL12RB2, FST, MMP12, UBE2B, P4HB, KLF10, FURIN, TLR1, COL6A1, CYLD, TNFRSF14, ID3, ICAM1, CD83, COL1A2, UBB, FASLG, RING1, CDK5RAP1, TGFB2, LGALS3, CD72, IFIH1, BCL2L13, CD86, CREB1, TLR5, TGFBI, TICAM2, DKK1, GPX6, CHD4, DDX3X, DDIT3, CASP9, TNFRSF1B, CASP4, YAP1, RPS6KA3, KRT8, CRP, DFFA, ESCO2, TLR7, CHST10, SH2B2, CDK4, SMARCA5, CD80, NLRP3, IFNB1, IRF4, CCL3, IRF3, MET, CX3CL1, REL, TIRAP, IL12B, NOXO1, RIGI, NFKBIA, MDM2, BAX, TGFB1, BMP5, FN1, IL21, HSPD1, MS4A1, TRAF1, MKI67, GSR, EDN1, STAT1, THBS1, HPSE, SCD, CCT4, BAD, API5, NOX4, CBX6, BAG5, APP, CDC25C, MBD3, DUOX2, ISG15, LTBP1, CXCL12, CEBPB, JAK2, IL1R1, MAP3K7, CD4, TXNRD1, IL18, MYC, SOCS1, EZH2, PTCH1, MMP9, IFNG, EPHB4, PRNP, RIPK3, IL33, IFIT1, NOX1, MAP2K4, FADD, FOXP3, CCR5, ITGAM, SOD2, NR4A3, LTB, COL4A3, IL13, RB1, QPCT, FOS, HSP90B1, IER3, IL12A, TEK, IFIT3, MRE11, CSF2, HOXA10, JUNB, SNAI1, FAT1, OSM, GHR, CDKN1A, DNAJB1, TNFRSF10B, DNAJA4, IFNA1, MB, IGFBP3, ATG4B, TP53, GPX3, CCL2, IL5RA, SMAD3, TNF, IL4, FAS, IL11, SFN, TNFSF13B, SKP2, IFNE, TAP2, TNFSF10, TBK1, GRN, SPI1, HMOX1, FCGR1A, CD69, CUL5, EDIL3, CSF1, ENTPD1, PRKACA, CCNA1, GPX2, SOX4, IL18R1, BCL2L1, F8, RBL1, PRDX5, GAA, STAT6, GADD45B, MMP7, MAPK8IP2, IL2, EP300, KDM6B, MECOM, CREBBP, CDC6, IL10, IL27RA, IL1B, IL33R, IRF5, IL1A, CAPN7, CASP8AP2, ATG4C, TNFRSF1A, IKBKB, CFB, CD47, NOTCH2, STAT5B, HNF4A, CYP1B1, NLK, CD24, PHF6, RAD51, CCL5, IL23A
Column: jci-132-159283-s101.csv--Unnamed_7
Caption: Supplemental table 1

Genes (211): GPX3, SOCS2, PCGF1, IRF7, F2R, BCL2L11, IL18R1, CDKN1A, DNAJB2, TLR8, HIPK2, CDK6, IL1B, NQO1, IL27, TP53, IL5, TWIST1, GBP1, RPS27A, TNFRSF14, SOCS1, BAK1, CD74, ICOS, IRAK1, IL4, MIF, CD5, GPX7, IRF8, IL1R1, IL10, NR2C2, PSMB5, OPA1, MECOM, LAMA2, JUN, MRE11, STAT3, MEFV, EREG, CCL7, ICAM1, TLR1, DNAJC3, CXCL10, SRC, CD55, IL17RA, MET, SMAD4, HGS, GLUD1, ITGAV, HSPE1, SMAD1, EPCAM, TRAF2, MMP13, IL18, TRIM25, TLR3, IL15, BCL2L10, HAT1, ITGAL, FAS, MPO, CCL20, TLR6, CAPNS1, GFI1, SLC20A1, CTLA4, NR4A3, ATF5, CDKN1C, NBN, IRF6, NGB, TCN1, MYC, CDC25C, TNFSF14, MBL2, FASLG, DNAJB1, DCN, IL17F, IL23A, CCR6, SLC11A1, IL12RB1, CD70, GSTA1, GYS1, NOD2, TNF, CHEK2, SOD3, VCAN, FURIN, CD8A, DEFB1, RPS6KA5, IL6R, HDAC7, EPO, BRD2, RB1, HSPA4L, RBL2, BCL2, RORB, ID1, TLR4, NLRP12, CTNNB1, TNFRSF21, IGFBP7, GPX4, HDAC9, CDKN2A, GADD45B, SETD3, TNFAIP8, IL2RA, IL1A, USP16, STAT6, CASP6, NOX4, ATG4D, PRMT2, NFKBIA, IFNG, LY86, RELA, SCD5, PHF7, PIM1, FAF1, FADD, TNFSF10, BMP6, CFLAR, MAP3K1, PLAU, SLC16A3, NFKB1, NR4A2, FOXP1, IL13, MMP9, HOXA3, HTATIP2, TXNRD2, CSF2, CCNA2, CD2, NF2, JAK2, SOD2, MAPK3, EFNA1, CD34, CD40, PAK1, CD86, CHD5, NGFR, CBX7, JAK1, CXCL1, IL2, MITF, CDKN1B, IFIT2, VCAM1, CXCR4, TNFRSF10B, TNFRSF17, EPX, IFNAR1, TGFB1, ITGB2, IL6, ATG4C, COL5A1, CD40LG, BAD, FN1, RBL1, IRGM, LDHA, COQ8A, STAT1, FCGR1A, PRDX6, IL12B, NOD1, IRF9, NOG, PPIA, NCOA1, CCT5, IFNB1, LTBP2, SPARC
Column: jci-132-159283-s101.csv--Unnamed_8
Caption: Supplemental table 1

Genes (194): IL6R, TYMP, CCT7, SETD4, TBK1, FOS, FZD7, XDH, IL21, PRKAA1, IL17A, PCGF2, CHD6, AVEN, ID2, MAP3K1, IFNG, TMEM123, MYB, CCR8, NLRP3, CDKN1A, NOXA1, LY96, OAS2, FASLG, IL2, TLR9, MMP14, LPAR6, PPARA, FGF1, IL1R1, FOXP2, TNFRSF4, CASP1, CD8B, BCL2L2, ITCH, ITGA2, RUNX1, USP21, TRAF3, PLAU, COL6A1, PRDX1, EMILIN1, JAK2, CDC6, MX1, ERCC2, TNFRSF1A, FAF1, SFN, IFNAR1, STAT4, TNFSF18, ITGAM, IL11, TXNRD3, GHR, GADD45B, IL18, ITGB3, TWIST2, PTGS1, TLR4, STAT3, DNAJB2, TLR2, GSTK1, PYCARD, CD83, PHF13, NOS3, CD3D, ICOSLG, SMAD4, CD79A, PTK2, CD6, TNFRSF18, BRD3, SMAD1, IL10, CD82, IL4, IL13, CCL22, NFAT5, PPID, CDKN2B, MIF, KLRC1, STAT5B, PRMT3, VWF, CASP7, IL2RA, BAX, PTK2B, CD40LG, TNF, NFKB1, LAMA3, ICOS, IL27RA, POSTN, CCS, DAP, MSH2, IL6ST, CFLAR, FEM1B, IFRD1, DENND4A, PAK2, CSF3, BCL2L1, IL17RB, CD74, LRP1, IFITM1, HK2, BAK1, CXCL10, F3, MYC, XPC, IL1B, CIDEA, CCL4, CCNB1, DPP4, HSPA5, MAP3K7, EMP1, CD38, TLR6, LTBP4, MAPK14, GPX4, RIPK1, CBX8, ATG5, CSF2, GPX5, SMAD3, GLUL, PSTPIP1, MYD88, EGFL7, SOCS5, IL6, SOCS3, TNFRSF10B, IFNGR1, CXCR4, NOS2, ISG20, CTNNB1, SMAD5, IKBKB, CXCL9, IRF1, IL1A, CDKN1B, PER1, RAD17, SNAP25, HSP90AA1, SLC38A1, STAT6, KAT2A, ATG4D, BID, TGFB1, TP53, THBS1, CXCL12, IRF3, MAPK8, TXNIP, JUN, PIK3R1, MMP9, BMP7, HDAC8, IRF7, TNFSF14, DNAJB11, SOCS2, TLR7, CXCL11
Column: jci-132-159283-s101.csv--Unnamed_9
Caption: Supplemental table 1

Genes (181): BAG1, MMP3, IL17A, CXCL9, PARP1, IL4, TNFSF10, PPID, RIPK2, ITGAV, CD27, FAS, CHD7, NOXO1, TLR5, RASA1, SART1, MYC, MMP15, FOS, TRIAP1, NOD1, FOXP3, IL2RA, CD8A, CD4, IFNG, VIM, IL12A, TNFSF4, SPOCK1, IL10, GSTM1, MYD88, TBX21, CD96, MAP2K1, PTGS2, BRD4, NOG, LDHA, IL6, CIDEB, LAMB2, ERCC6, SLC5A3, IL17C, CCL24, IL15, SOD2, USP22, CCT2, SP1, GTF2I, IL1A, PRLR, IFI30, MCAM, IL27RA, IRF5, DNAJB11, BMPR2, TNFRSF19, LTA, HERPUD1, CCNB2, F3, ATG9A, GDF1, FGF2, IKZF2, BCL2, SOD1, TLR4, MXI1, IRF1, CHUK, SETD5, MAP3K7, ERBB2, HSPA8, UCP3, KAT2B, IFITM2, ATG7, MTOR, TPM1, SQSTM1, CDKN2A, FN1, IFNL3, MAPK8, PHF21B, IRF8, PRMT5, RUNX1, GSTP1, CGA, BAX, BNIP3, PCGF3, SUGT1, CD80, IFNAR1, IRAK1, TLR1, IL17RC, CCL5, PTHLH, IL12B, CD79B, GPX6, IL1B, JUNB, TP53, CDKN2C, IFNGR1, IKBKG, PSTPIP1, KLRD1, DPP4, PIM1, MAPK14, GPX5, TNF, OSM, NRP1, TCF20, PIK3C3, CXCR3, BCL2L10, NR4A1, HSP90B1, THBS1, ID3, NFKBIA, CASP8, DAP3, SOCS4, CD7, HDAC9, NLK, IL13RA1, EPAS1, FURIN, DPYSL4, TLR3, SMAD1, PLAUR, CXCL2, GSK3B, IFNB1, RAD9A, MAPK8IP3, SOCS3, IRF3, MBL2, TNFRSF10B, HAPLN1, ZEB1, TNFRSF4, RAD17, BIRC2, SMAD3, TLR8, DNAJB12, CCT8, ITGA3, CXCL10, IL7, ITGA1, TRAF6, IFNGR2, CXCL3, CD44, NFKB1, SERPINE1, TXNL4B, CASP8AP2, IFNA2, PTPRC
Column: jci-132-159283-s101.csv--Unnamed_10
Caption: Supplemental table 1

Paper: PMC9525113 (part 1 of 2)
